Source: Rummagene, which extracts columns of genes from supplementary tables. Genes are given as human symbols even where the study used another organism, and not in the table's order.

Genes (6): ALDH1A3, ALDH1B1, EPCAM, GAPDH, PROM1, TP53
Column: 41598_2025_30772_MOESM1_ESM.pdf-2-Gene

Paper: PMC12789530
